Gene lists read by software from the paper's tables and supplementary files (Rummagene). Names were converted to human gene symbols, whatever the organism studied; row order is not kept.

Genes (80): AARS2, ACAD9, ACADVL, ACTC1, ACTN2, AGK, ANKRD1, BAG3, CASQ2, CAV3, COA5, COA6, COQ2, COQ4, COQ9, COX10, COX14, COX15, COX6B1, CPT2, CRYAB, CSRP3, ECHS1, ELAC2, FHL1, FOXRED1, GAA, GTPBP3, HADHB, JPH2, LAMP2, LDB3, LRPPRC, MRPL3, MRPL44, MRPS22, MTO1, MYBPC3, MYH6, MYH7, MYL2, MYL3, MYLK2, MYO6, MYOM1, MYOZ2, MYPN, NDUFA10, NDUFA11, NDUFA2, NDUFAF1, NDUFS2, NDUFS4, NDUFS8, NDUFV2, NEXN, OBSCN, PLN, PRKAG2, PTPN11, RYR2, SCO2, SDHD, SLC22A5, SLC25A20, SLC25A3, SLC25A4, SURF1, TCAP, TNNC1, TNNC2, TNNI3, TNNT2, TPM1, TRMT5, TSFM, TTN, TTR, VCL, YARS2
Column: 12947_2020_233_MOESM1_ESM.docx-0-Table_S1_Summary_of_82_genes_associated_with_hypertrophic_cardiomyopathy_1
Caption: genes linked to mitochondrial cardiomyopathy and 37 mitochondrial DNAs (mtDNAs), was analyzed (Supplementary Table S**1**)  Additional file 1: Method S1. DNA preparation. Method S2. Library construction and sequencing of the HCM gene panel. Method S3. Library construction and mtDNA sequencing. Method S4. Data analysis of the mitochondrial genome. Method S5. CMR. Table S1. Summary of 82 genes associated with hypertrophic cardiomyopathy. Supplementary Table S2. Likely pathogenic or Pathogenic variants in the 33 sarcomere associated genes classified according to the refined American College of Medical Genetics and Genomics (ACMG) standards and guidelines for inherited cardiac conditions. Supplementary Table S3. Likely pathogenic or pathogenic variants in the 6 non-sarcomere genes and the 44 mitochondria-related nuclear genes. Supplementary Table S4. Non-haplogroup-associated variants with a GenBank frequency < 0.1%

Genes (7): JPH2, MYBPC3, MYH6, MYH7, MYL3, TNNC1, TNNI3
Column: 12947_2020_233_MOESM1_ESM.docx-1-Gene

Genes (8): AARS2, ACAD9, ACADVL, AGK, GAA, GTPBP3, LRPPRC, PCCB
Column: 12947_2020_233_MOESM1_ESM.docx-2-GENE

Paper: PMC7789152
